Gene lists read by software from the paper's tables and supplementary files (Rummagene). Names were converted to human gene symbols, whatever the organism studied; row order is not kept.

Genes (7): HSD17B13, MTARC1, PARVB, PBX4, PNPLA3, PPARG, TM6SF2
Column: media-2.xlsx-ALT_iPGS_annotation-Gene

Paper: PMC12036401
